Gene lists read by software from the paper's tables and supplementary files (Rummagene). Names were converted to human gene symbols, whatever the organism studied; row order is not kept.

Genes (20): IFI44L, IFIT1, CXCL11, LAMP3, IFI44, CCL5, DEFB4A, OASL, CCL4, XAF1, IFIT3, OAS1, CCL3, MX2, CXCL10, RSAD2, CMPK2, MX1, IFI6, APOBEC3A
Column: 1465-9921-15-9.nxml--Unnamed_0
Caption: more than threefold (at least in one of the patient-groups) (see Tables 4 and **5**)  Disease-specific genes induced in the lower airwaysCFBMBMAMDC2XRCC6BP1C4orf32MPPE1NEBLGPC6CYP1B1CLN8SHISA2S100A7ANPFFR2RDH10BMP6RNF141C12orf28LOC148189CRNNPCK2CTHFLGFANCD2MYLKSSR1

Genes (24): PCK2, NEBL, SHISA2, MYRFL, RDH10, CLN8, BMP6, NPFFR2, CRNN, CYP1B1, CTH, FLG, FAM241A, MB, MPPE1, FANCD2, GPC6, S100A7A, ATP23, RNF141, MYLK, SSR1, MAMDC2, CFB
Column: 1465-9921-15-9.nxml--Gene_ID

Paper: PMC3916078
